Paper: PMC9832881
Source: Rummagene, which extracts columns of genes from supplementary tables. Genes are given as human symbols even where the study used another organism, and not in the table's order.

Column: 13018_2022_Article_3381.nxml--Gene_symbol
Caption: algorithms of Cytohubba including MCC, MNC, DMNC and degree, which are shown in Table **3**  11 hub genes identified by at least three algorithms of CytoHubbaFPR2LILRB2MNDACCR1IRF8TYROBPTLR1HCKTLR8TLR2CCR2
Genes (11): HCK, CCR2, LILRB2, TLR1, MNDA, FPR2, IRF8, TYROBP, TLR8, CCR1, TLR2
